Paper: PMC10746841
Source: Rummagene, which extracts columns of genes from supplementary tables. Genes are given as human symbols even where the study used another organism, and not in the table's order.

Column: gaad041.nxml--Antibody
Caption: with a master mix containing antibodies at concentrations described in Tables 2, 3, and **4**  Panel Three, designed to assess differentiation of first trimester human placental cells maintained in vitro, using a Cytek Aurora spectral flow cytometerCD34CD36VEGFR2CD271CD142CD26PDPNCD90CD144CD31CD45CD146HLADRCD73DAPI
Genes (13): CD34, CD36, CDH5, DPP4, F3, KDR, MCAM, NGFR, NT5E, PDPN, PECAM1, PTPRC, THY1
